Paper: PMC8166868
Source: Rummagene, which extracts columns of genes from supplementary tables. Genes are given as human symbols even where the study used another organism, and not in the table's order.

Column: 41598_2021_90887_MOESM3_ESM.xlsx-Sheet1-Table_S1_List_of_1_866_significantly_differentially_expressed_genes_in_MB-231-maspin
Caption: significantly differentially expressed genes (DEGs) in MB-231-maspin versus MB-231-control cells (Fig. 4A, Supplementary Table **S1**)  Supplementary Table S1
Genes (1777): ANKRD10 EID2 TAF1B CYP39A1 CLK2 SPNS2 ADD3 MPI PELI1 CKAP2 CEP120 PKIB DICER1 DUT PI16 SP3 STK32C MACIR CSF3R PRSS2 PPP3R1 BOLA1 TMEM273 EIF3H KBTBD2 GKAP1 YY1AP1 BRK1 MRM3 GABRE TMEM135 PTBP3 EMP1 CDC6 SRF PNO1 SYT1 RETNLB NAGK SH3BGRL DKC1 SWT1 BAG6 UGCG TAF5 MFAP4 CD24 ALPK2 RMND5A PBDC1 RPS3 RLIG1 RAB25 CLCC1 ZKSCAN5 APCS RNF167 SPINT2 OGFRL1 SMC6 TAF8 TNFRSF4 IDH3A SPRTN TEKTL1 PRMT7 CD83 ANKRD1 ADGRL2 TMEM41B TPRN JOSD1 PDE4DIP MTNAP1 RIGI NFYB LGI3 TIMM10 ZSCAN5C MRPL33 TOP2A NDUFA9 MYEF2 PCM1 OSR2 YIPF3 AGO2 TMPRSS4 KIFAP3 FUCA1 GCHFR FDPS FAM169A ACSL4 AP5Z1 RCSD1 LHFPL5 CTNNB1 MAD2L1BP SIX4 TARBP2 PEX39 CD52 RBPJ SPRING1 KMO TFAP2C NUDT4 PRSS23 PLBD1 FAM163B IGFBPL1 MCOLN1 DLG5 SLC35F3 SKP2 EFL1 NHLRC2 ADGRF5 TYMP TMPRSS11E NOC3L ITGA5 DDX1 SLF2 CNDP2 ILRUN SCG5 NKIRAS1 DOCK8 CCL24 ZGRF1 SP140 CEPT1 FANCD2 SLC22A4 PNRC2 ST3GAL6 TUBGCP2 SETX ROCK1 P4HA3 ELOVL5 ATG5 UBA6 NKAP F2 PSG3 ASH1L FBXO2 PAAF1 IL11 BBS1 RHOQ SPSB1 GGT5 HEBP2 RNF11 EOGT NPTX1 LSM2 OR2T3 FDX1 SYNE3 STEEP1 MAP9 GNAI2 TMEM139 STEAP1 GAD1 RPS15A PKIA DENND2D CSTB ITPR1 KRT80 DNAL4 TBC1D20 ORMDL3 PNPT1 CFL2 B3GNT2 RPP25L CWC22 LGALS8 CAVIN3 MICB DLD PTGR1 UACA POLR2B ZUP1 MBLAC2 PDGFRL ZNF114 PNRC1 GTF2A1L AKAP11 FEZF1 IFT80 GTPBP4 LAYN IRX5 PTAR1 SERTAD4 DOCK4 SERPINI1 TINF2 FTMT DDAH2 SLC23A2 KIR2DL4 BEND6 THBS1 BCL6B ZMYND11 SLFN5 ETV1 PRELP CLIP4 NR4A3 AP4B1 RTN4RL2 NKTR ZNF770 RBM24 CLDN4 TRUB1 PTGR3 LOC105375434 CDC25C FGF1 KLHL5 FAXDC2 UBE2G2 ZNF440 PEX1 PLP2 FGL2 CWF19L1 SLC35G1 OTUB1 MT1A UQCR10 TXNIP CDC123 VPS26C FAIM HCLS1 RASAL2 OR5L2 SPAG5 NDUFC2 EGLN3 NAV3 PAGE5 GRAMD1C PLEKHN1 ZNF638 ZBTB35 NBR1 CCNA1 ZNF280C TDP2 FAM185A USP10 LITAF GART GEMIN8 CAMKK2 TMX4 QSER1 TRIB2 HERPUD1 TCEAL1 IMPACT NONO FBP1 PEMT ARHGEF35 RDH14 DDIT3 GALNS ZNF652 DESI2 ROCK2 LRIF1 TCEAL3 MCUR1 MALT1 MYLK CCDC106 ACKR3 POGLUT1 PAGE2 ALKBH8 ZNF436 AP5B1 CSE1L ERCC5 MAP7D3 U2AF1 CTNS CCL1 ABLIM3 WIPI2 PTGER4 SPDL1 CLGN SFR1 TPK1 CEP295 SCRIB MDH1 PRKCD HS6ST1 EFHD2 PON2 PTPRE GOT1 SNCG KIF15 DHCR24 PSAT1 NTF3 URGCP FDXR CTDP1 DCLRE1C MGA MTFR2 RASGRP3 PARP1 DTNBP1 RARS2 MAP1LC3A GOLGA8B TMEM87B VOPP1 TRA2A ID3 STAG1 PHAF1 ZNF207 DMRTC2 DNAAF10 G2E3 MVK FOXN2 SPIN4 SAT1 RAE1 ADNP2 HPGD MCRIP1 BACH1 SAMHD1 MAP3K4 H3-3B ZNF675 BUB3 MPHOSPH8 EPM2AIP1 METTL13 UCHL3 UBE2W GALNT3 BRF1 ADI1 MXRA8 MAPK14 FAF1 CRBN TMPRSS13 RNF144B PLEKHA8 CDKN1A TBC1D31 ABCA1 COQ3 PLEKHO2 PSG8 DCXR ST6GALNAC2 KDM1B FKBP11 CDX1 VCF1 LPL IER3 ZNF419 CRB3 SEC14L1 EDNRB PNISR LIN7B SLC36A4 SLC40A1 DDTL LEPR SUPV3L1 OCRL ZBTB22 FSTL3 C2CD3 ZNF84 TMSB4X TIGD4 CYP26C1 DLG1 RHOJ SMC5 MOGS GATC NXT2 TINAGL1 NRM ZNF286A TMEM14A CCDC86 OR51I2 ACBD5 TRAF5 SNX3 LIMD2 SYNGR1 PLXNA2 CCDC186 TCFL5 KATNA1 HOXD4 AGRN DIAPH3 SAAL1 CLN3 SMYD4 SKIL CARD10 MMD NPAS4 F2RL2 DDX3X TIMM8A TRABD REEP3 IFI44 MDGA1 PXDN IFNGR1 SNX9 DCUN1D5 SOCS4 FCF1 NHERF1 SLC26A2 BLTP1 TNFAIP1 HPS6 QPCT DES SIN3B NDC1 CCDC149 PPP2R2D SENP7 RETSAT PMEPA1 PROS1 GON7 MCM4 BPIFB2 NAT1 ADGRF1 HDAC9 ACAA2 TMEM168 CILK1 DDX42 OSBPL2 RAB32 HHIP COMMD1 UBTF TPRKB SNX4 GOLGA7 NUPR1 DIPK1A SMC2 INTS15 LEMD2 SPAG7 DEXI CRTC1 RBM42 MIEF2 WDR19 ZNF251 HOMER3 CYLD PAWR FOLR1 SELENON CCDC148 SP110 UBXN11 NFYA RBM27 ARHGAP21 NAAA ITGAE GMFB BYSL RAB12 ADGRV1 PCNX4 MX1 SYNJ2BP KRT7 HAS2 MRPS23 MT1M OCIAD2 SIGIRR IL10RB ACOT7 GNPDA2 PFN2 SCIN PSG5 MT-CYB CEP192 PCNX1 ENTPD3 DNAJC6 RFX5 CYB561 ZNF442 CRTAM CYB5R4 NFRKB PREP GPR137 CSF2 NEXN BMAL1 PFKL FADS3 BLID TAF9B DPY30 ABT1 CHMP2B ACYP2 ZNF197 ZSCAN9 HIF1AN SLCO1B3 SPINK4 BICRAL SLC17A7 MRPL2 ZFAND4 SLC1A3 PURB IGHMBP2 AKR1B10 GPRC5C PRMT3 PLS3 PRKCI C21orf91 HADHB ITSN1 KAT2B C19orf73 AKR1E2 SP5 WDCP CNPY3 PLAAT4 EEA1 ASCC3 ELL3 GPIHBP1 METTL18 FBXO32 GMPPA RNF113A TGM2 DKKL1 KCNQ1 NPRL3 ERO1A RNGTT DIP2B ADTRP KRT86 GLIS2 APBB2 HNRNPF FFAR3 TMEM97 MSRB1 FOXG1 KRT71 PCDH7 FAM89A ZNF184 CARD8 PAFAH1B1 AUH CFB ZNF343 ZBTB33 METTL17 PPP1CC TRIM2 COL6A1 UBE2NL GTPBP2 CD163L1 RNF144A CRISP1 GPR152 TSPAN8 DHRS13 BBS9 RAB7A C2 PDLIM1 EIF4E1B LTBP1 IMMP2L ZNF318 BNIP2 IL1A FES ATE1 ZNF10 MAPRE1 GALK2 TNFSF12 METTL21C PRKACB UCK2 ELL ACSS1 AFDN RTL8B SMARCA1 CSPP1 SLURP1 SCML2 HDAC3 MYCL VIPR1 LBR RHCE FBXO5 LETM2 FAM24B NADK VN1R1 PHF14 IDH3B ARPC3 CWF19L2 ARFGEF3 SSBP2 MAPDA KIFC1 SRPX2 FIZ1 SUCLG2 LAMC2 RIT1 GLUD1 ADORA2B TRIP11 AVL9 PKDCC CERCAM RGS2 RABEP1 POLE4 ARHGAP22 ZFYVE1 SLC7A6 KRTAP12-4 MYBL2 RADX CAP2 UMAD1 SNRNP35 TEX10 PINK1 CNST SPATA25 TWSG1 XPO5 DSP CRLF2 DRG1 SEC22B TNFSF10 USP25 TMC8 ANO7 CUTA CYBC1 CARMIL3 BAZ1B CDC16 PAIP1 TOMM6 DDHD1 ARMCX6 ASXL2 EDIL3 CHID1 PAK1IP1 HAT1 CREM KYNU TRPT1 KISS1 PHYKPL KCNS3 PSME4 SAMD4A LRIG1 HNRNPA2B1 C4BPB ST6GAL1 TACC1 CXCL2 HSPA1A CA9 DNAJA2 NEDD9 CCDC126 UBE3C TEX261 CREG1 UTP14C ANLN CSTF3 SCYL2 RIMS2 UPRT NSUN5 GCLC ZNF347 TNRC6B HLA-DRB1 CYP27A1 RNF6 ASNS FZD2 ABCF1 LHB DAW1 NAGLU TTC17 C21orf58 KIF2C CPED1 MTO1 TIMP4 USP8 SLC25A14 RING1 KLK9 RPP40 PIGG GUSB KCNE1 SON PHTF1 RFTN1 CGRRF1 PGM3 ZG16B ACAP2 UBQLN3 NPTN PPM1B MBD2 RAD50 CHM NKRF MMP7 CCDC190 DNER PEX10 SAP30L GPC4 LTB PBK CCSER2 SFN RALGAPB FBXO36 AKR1C3 ACTR6 RPIA SPPL2A ATP6V1B2 NUAK1 CKB MTERF2 DNAJB2 SMIM20 MAVS RBM23 CPOX EIF5A2 DNAAF2 ECE1 CCDC117 KYAT1 SGCA AKR1C2 VTI1B TLR2 RYBP RASGRF1 SNRPA1 ANKRD27 FANCM MCCC1 CPT1C KCTD6 CDA ZFR KRT81 LYRM2 AZIN1 UBE2Q1 SUCO PHC3 SNX27 GPAT3 TDP1 LAMP5 TCF19 STK40 FRMD3 TRMU IDH3G SEMA3B LRP5 FECH CDV3 SKAP2 EPHA7 EFNA1 AGR2 VPS33A PAPOLA PIGN USP34 ASPSCR1 COL12A1 ZNF219 PPM1D PFN1 GALNT10 CYP1B1 RBM41 VPS37D GALNT14 TCF12 ZNF583 TYW2 CEP162 LRRCC1 AP1M2 NRIP1 MED30 BORCS5 ING3 ITGB1BP1 CHML AOX1 PLLP MAMDC2 PSTPIP2 NFYC PPP1R3G MPLKIP PPP4R3B PEG10 H2BC11 IGFBP4 CENPA PIK3CD MTA3 MAPK8 ASAP2 ZNF155 CCN2 PRKAG1 ITPA GYPB RPL7L1 NRBF2 RPS16 PCGF5 BLOC1S2 VEGFA UBOX5 FBXO6 ABCA5 ZNF224 LIX1L CCNT2 CHRNA5 CENPE TMEM200B UBR2 GMPPB MINDY1 TRIM41 ACSS3 STYX WDR44 PAOX PEA15 PHLDB3 TUBB WDR83 C1QTNF8 CBR1 ERCC6 ZBTB24 MSH2 MORF4L1 RSBN1L MPST DTNB DRC12 PPP1R14C BABAM1 MAN1A2 CDC27 HYCC1 ITPK1 ZNF700 L2HGDH CCRL2 TEAD1 SLC29A1 PIAS3 GSTCD ANKRD13C TMEM59 PTPN2 PSG2 CREBZF CEBPZ COIL EIF1B NRN1L IFT54 CREBRF TGFBR1 SF3B4 C1QBP NUP160 NHEJ1 CSRP2 RAB37 PDE9A BCO1 MAPK8IP3 GANC NGF SLC9A5 PRKCSH PRR7 SERINC2 ORM2 UBR1 KLHL38 GNG11 DST TSLIG3A WWP1 ATP1B3 EID1 SETD2 COL15A1 FAM133A MCM2 DRICH1 LUC7L RPS10-NUDT3 TMCO4 RTKN KLC2 KCNC2 AP3M1 ADAMTS1 TRIM26 KIF18A DGUOK DAP PRIM2 BOD1 HPCAL1 ATXN1 CXCL8 NANOS1 METRNL SLC35F2 GMNN ELAVL1 LBX1 MAP2K3 STK3 TBC1D5 ADAM17 UFC1 AMACR FAT3 NUFIP1 GULP1 TFE3 PURA SERPINB8 KIR3DL3 ANKRD49 LAPTM4A GEN1 SPAG16 CCDC85C CLMP SFMBT1 LPIN1 KLHL40 KIF23 LMNTD1 TAF6 C15orf61 WFIKKN2 CD27 B3GALNT2 WT1 NHLRC1 LMBRD1 LRPPRC PAIP2B JSRP1 KITLG DSTYK MRM1 FAM110A INHBA SHISA2 GSTM3 MED4 RPL7A HAND1 ZEB1 NIPAL2 ERGIC2 RGL1 PF4V1 NECTIN3 ABHD14A-ACY1 YIPF4 METTL21A VPS4B CHCHD7 GTF2H1 ACOT2 KPNA2 PAQR8 INO80E VSX1 CIB4 ASS1 ELP4 LGMN SLC2A1 DNAAF8 ZNF292 SUN3 SPTLC3 MICA TFF1 CHN2 GCSH AJM1 UNCX SMCHD1 OR13A1 WRAP53 DGKZ ANO10 ADGRG6 PACSIN2 PTGIR CSGALNACT1 RPS6KA3 PUM2 NFATC3 DCTN5 CELF1 BCL2 PET100 ACVR2A MTM1 FKBPL GAS6 USP11 TRAPPC6B TCN1 KPNA6 SLC37A3 RIOK2 ITGB2 C3orf38 ZNF439 TMEM230 EIF3D GLYR1 TENT4B RHPN2 HMOX1 RFPL4A SETSIP CDC42SE2 ZNF451 MAN2B1 CRIPT PGBD1 TOR1AIP1 NKX3-1 MOCS1 STX8 ATG7 DOK1 MGAT1 ASPHD1 PAM SLC1A4 PRKAA1 RAB28 ACTC1 LIPG DDIT4 COL8A1 EXOC5 DDX60 PLAC8 PDE1C AMER2 AMOTL1 LENG9 PNPLA7 ID1 CEMIP2 SAFB GJA3 SPDEF HELZ PRKAR2A SPSB3 YWHAE KLHL7 MED18 RILP NOP2 ARHGAP11A NXPE3 IL24 ATRAID GPR160 GPRIN2 STRN FHIT CCT6A MAGED2 LAS1L NDEL1 POP4 SPDYA IFNA8 ANKRA2 PPT2 PSMD9 MTHFD1 AREG TTYH3 ZNF479 MOCS2 TANGO2 PDP1 WAPL PPP1R15A SRGN NT5C3A PFDN6 OXTR CCDC9 SOD2 PRKCE ARMH4 GSTP1 LTN1 ANKHD1 LYL1 ZNF275 COX7B2 SLC16A2 LNX2 SLC32A1 BRAP MPC1 FIG4 EHMT1 BMPR1A TMEM65 IPO5 NIPSNAP2 BCL7B CEP85L PRRT2 SPRY1 HAUS2 ACTB UBXN2A B4GALT2 PGLYRP2 SECISBP2 ZDHHC5 ZSWIM3 ATG14 CHRAC1 NCBP3 HJURP ERCC6L NARS2 CCL25 GKN2 HMGB3 TBXAS1 TTC32 HAGHL EPN1 SPCS2 LOX RGS7 ARHGEF10 ST7 FANCE EIF5A MCM8 STK38 CYP2B6 ZNF32 HSPA14 QTRT1 IL31RA ZNF35 KCTD10 PM20D2 CHKB FILIP1L NELFE NPEPL1 WDR91 ATP2C2 PPIF WASHC4 FKBP5 PIGK NOL8 LAGE3 HROB ELMO2 RCN2 FGF5 NLK SLC27A5 ELAPOR1 UBL3 RUSC2 GTF3C2 RBMX SLC30A6 PRPS1 KDSR MECOM PDP2 CENPF KNL1 RBM12B PRLHR VGLL2 PCMTD1 PGM5 ZCCHC2 CHMP1B ABRACL TBC1D9 CNOT1 GPATCH11 KCTD20 MPIG6B TFIP11 IL7R MEIS2 SMIM7 DOLPP1 DDX17 SLC9A6 TBC1D22B SBF2 PKHD1 NAPG MRPL14 RUFY3 ETHE1 XPO4 MAOA CCNG1 DCAF12L2 RRAGD KMT2A CASP8 VEPH1 STIL PCYOX1 MRPL19 TAF13 RAB1A LIPE GLYATL1 ZNF92 HMGB1 POLR3F BNIP1 MOB1A IGFLR1 RASD1 NEDD4 ANGPTL4 FANCL ST3GAL1 ATF3 LCP1 SPATA2L KRR1 ANK1 CAV1 FBXO48 CEP57L1 CHTOP RPL22L1 ECM1 LANCL2 SPIRE1 GTF2H4 TMEM128 LGALS12 MPHOSPH9 IKBKG ZSCAN26 GALNT6 PTN STMN1 KCTD1 TNFRSF11B RBM47 PON3 TFPI2 PHOSPHO2 RMP64 CLK3 NOL7 TRIM34 FAM167B CHAC2 HLA-DRB5 USP32 COQ6 ICAM5 SOX10 BOK FEN1 KLHDC3 SUCLG1 GTF3A PDIA6 DCP2 RRAS HYDIN BIRC6 MAL2 RRP7A SUPT3H ATP6V1C2 KRTAP10-5 XPO7 CGNL1 GNL3L SMARCA2 ELP6 ZNF267 WDR89 CRACD TMEM254 FITM2 NKAIN3 EGR3 GPS2 NANOS2 FOXO3 RRP36 PHKA2 ATF6B ETS1 NELFB PPL GLTPD2 SEL1L3 QKI CEACAM3 TBCB NCF2 LRRC75A MYH10 AQP1 MROH7 STARD13 KCNK1 ZBTB44 XRCC6 ZNF514 RYK PRP4K CXXC4 SOS2 IRAK3 WDR33 MGMT CDC40 LRRC23 QTRT2 MYO5A GTF2I HBS1L RAD1 PLOD2 UQCRC2 GATA3 ABHD4 L3HYPDH C17orf75 RFWD3 CTAG2 MEF2A ZFP69B EVA1A PRRG4 HERC4 IRF7 CHRD VCPKMT CNFN KRTAP21-1 FPR1 FAM9A DENR APOOL SELENOH TCEA3 MRPS10 SCPEP1 TTPAL SEMA3F COXFA4L3 GJA1 FLYWCH1 ZNF600 PNKD USP33 FZD6 STAG3 PPP1R21 GSTO2 FH ZFP90 RNASEK PES1 AKIRIN2 PTPRA HES7 DAB2 POC1B IDE USP18 POLH TCEANC MAP3K20 SF3B6 ANKS1B HEBP1 PCSK7 TTC23 CABLES2 SYTL2 SGF29 NKD2 CENPQ MMS22L HKDC1 NANP HACD3 CCAR1 SLAIN1 MMAA HSPA4 RSU1 DCTN1 TMEM106A CALML4 CDC42BPA OGFR PDE2A GNL1 CHUK CCDC34 ACIN1 WDR46 ACKR5 CYB5R2 NFE2L1 NFKBIE PPFIBP1 KIF1C SLC25A1 EDN1 ELOA EREG HLA-DRA ZNF623 ANKRD28 FST PLEKHF1 AMD1 TSEN54 PCGF1 PPP1R3D DENND6B TBCC ATP6AP1 ERMARD ATXN2 RUFY2 WNK1 SMC3 CUL4B SATB2 KCTD13 ABCG2 SFPQ PIK3CA SPANXD PRKAR2B EPB41L5 RPL36A-HNRNPH2 AP1B1 MREG ERAP2 THTPA CCND3 SMIM3 VPS52 NDRG3 CFP SKA2 PLSCR3 ASF1A HNRNPH3 TMEM138 GFPT2 ADSL LIG4 RASAL3 OLA1 HEATR1 ENO3 DLGAP5 GTF2H3 TRMT2B CPSF3 SNRPC PMP22 SCARA3 SMG5 IFNAR2 CDH15 PIERCE1 TTLL7 HEATR3 SULT1C2 SCD TRAM2 CNOT7 H2AC6 ZNF287 EPHA4 UBB OSBPL8 CCDC102A CYB5A SLFN13 MON1B FXR2 C2CD5 GCFC2 ACAD8 TUBA3E ZDHHC14 TP53 HIVEP1 TMEM175 PRR29 SRR RHOBTB1 CRIM1 PCDHB15 RAB35 LMF2 C3orf22 SH2D5 MEA1 CFTR H4C2 PPME1 TAP2 GGCT SINHCAF KLHL35 ALX3 H4C7 SELENOM TSPAN31 TMEM214 LIPH CPT2 NFIB GPRASP3 MAP1A RAB29 NDUFA6 FIP1L1 BPTF COX7A2 OXCT1 ZC3H8 TUBA4B LACTB MAP2K4 FRMD6 KRTAP2-3 SEH1L APPL2 FBN1 IFFO1 CEP19 HMSD WAS INHBB XK HOXA13 SARDH SOCS2 E2F4 CLPS UBC ANXA5 FBXO22 SSR3 SLC25A12 PRADC1 LAMP2 GTSE1 TYMS GTF2F2 GTF2A1 ASPM CST1 CCNF SQOR DUSP16 SLC27A1 SAA2 NUP188 TRIM39 TSPAN13 LRP10 PHGDH ZPR1 EFTUD2 RND2 CPS1 CPEB4 ACO1 GTPBP10 LRRC1 BAG3 CXCR4 HACD1 NLRP2 TXNDC11 TCOF1 S100P SLC4A1AP UAP1 MGLL TOGARAM1 MITF NDUFC2-KCTD14 RHOF CFAP300 TRIP12 OFD1 CST7 GOPC KIFC2 ATR KLF10 TTK NFU1 MRPL39 SPRR1A BRWD3 REXO4 BOP1 ZNF236 CIZ1 ZCWPW1 PAQR5 MED11 EHD1 DBNL NDUFAF5 PHPT1 BAG2 NOTUM SLC16A7 IQSEC1 DDX39B LIMS1 CUL3 CABYR CENPI EVI2B BCAS3 CASP1 PHF6 IRX1 TRAPPC13 KATNAL1 ZDHHC17 NIBAN1 SOCS5 ISG20 DCBLD1 FBXO11 OSBPL11

Column: 41598_2021_90887_MOESM3_ESM.xlsx-Sheet1-Unnamed_1
Caption: significantly differentially expressed genes (DEGs) in MB-231-maspin versus MB-231-control cells (Fig. 4A, Supplementary Table **S1**)  Supplementary Table S1
Genes (1668): VPS37D RPIA ZNF286A MAP3K4 FBXO22 IL11 PRELP MAP9 ACTB TMEM87B NUAK1 DSP PHGDH MCM4 C21orf91 ZNF770 SNRPC PIGG DDX3X HJURP KLHL7 ZNF440 ASCC3 TNFSF10 GUSB TTC17 ATR HAUS2 SNCG APBB2 RSU1 STYX SON MAVS RTKN RAD1 NFE2L1 CLMP ASXL2 MCRIP1 GPR137 GLYATL1 PF4V1 UBE2A MOCS2 AKIRIN2 SPSB1 WDCP C3orf38 SERPINB8 CCN2 COIL SYTL2 FECH HIVEP1 OXTR PRMT3 DLGAP5 IRF7 PPP2R2D DENR EPHA7 TMSB4X NOTUM CDH15 PFN1 TCN1 ZSCAN26 VCPKMT CYP27A1 LIG4 DDX42 CA9 DOK1 PPP1R21 LIN7B NFYA DDX60 CWF19L1 ITPR1 TPRN SLC9A5 GRAMD1C FH XPO7 LEMD2 NEDD9 SEPTIN7 GALK2 METTL13 ZNF236 ASPHD1 USP11 SAMD4A SUCO TNFAIP1 ALPK2 PCM1 RETNLB HSPA4 SLC29A1 MAD2L1BP CENPQ SPAG5 GMNN FAM89A CHRAC1 GNL1 ILRUN SMCHD1 SFPQ TRAPPC6B PHF6 UBE2Q1 ATP2C2 CARD10 ZFYVE1 COL12A1 CEBPZ OSBPL11 EHMT1 DAB2 LRRC23 CLDN4 IDH3G SRGN CYP26C1 RBM42 TYMP METTL21A CDC42SE2 GPIHBP1 ACKR5 HMSD SEC22B ZCCHC2 HPCAL1 TMEM175 PNRC2 NKX3-1 MTFR2 GOT2 SLC27A5 NCF2 SMC2 PRKAG1 HPGD BRK1 RMP64 KRT7 MED11 NSUN5 SEC14L1 TSEN54 PAAF1 TSLIG3A CENPF CASP1 CCNA1 TPRKB GON7 HPS6 BBS1 GMPPA SFMBT1 XPO4 MON1B ZNF479 TMEM97 TIMM8A VOPP1 QTRT2 TCEAL1 SYNE3 RCN2 GALNT6 CHUK DIP2B EREG DENND6B MT1M RPS16 GPAT3 CLK3 UAP1 SFN PI16 NELFB GEN1 SULT1C2 TAF5 TDP2 SRF RARS2 PSG5 FOXN2 CHML BNIP2 TOGARAM1 TRIM16 BIRC6 SENP7 NOP2 MDH1 SGCA HNRNPH3 TOR1AIP1 CREG1 RHOJ RGS7 RPL7L1 WASHC4 MBLAC2 CIZ1 FGF1 SP140 MGMT PDGFRL ZFP90 ASPM CSPP1 AGRN PM20D2 POGLUT1 EVA1A IFT54 PDE1C PGBD1 DESI2 DDTL LIPE LAYN RIT1 PXDN PCMTD1 MIEF2 ZNF84 CPOX WAS GALNT14 USP18 C1QBP RGL1 ZPR1 GTPBP2 ZBTB33 SFR1 NANOS1 PAGE5 UCHL3 BPIFB2 VSX1 METTL18 AFDN GKN2 FOXG1 RRAGD TBC1D5 CCDC149 NUDT4 SLC32A1 PSAT1 CLN3 NUPR1 PHTF1 PPM1B RUFY2 HHIP KIF18A OCRL MITF CYB5R4 SLC1A3 MAMDC2 FAM169A RBM23 YY1AP1 KYNU MPI WT1 SPTLC3 TSPAN8 IMMP2L PRKACB PNPLA7 NOC3L ABT1 ADGRV1 TAF13 CHRD CST7 NBR1 SEMA3B GNAI2 NFYC SOX10 MAPRE1 ANKRD1 RASGRF1 NUFIP1 SRR IPO5 SPAG16 KYAT1 CDC123 ACAP2 DDX17 CTNNB1 LIMD2 TAF6 FAM185A DAW1 IDE ZNF652 MCCC1 SMC5 PIGN TRIM2 ACSS1 FXR2 PCDHB15 BCL6B LOX NIPAL2 LBX1 HROB TNFSF12 CNOT7 FANCL GTF2H3 LIPG GJA3 AVL9 ACSL4 BOP1 SETX RBPJ CEPT1 UBOX5 SPDEF TIMP4 FFAR3 CCDC85C PLOD2 GPRASP3 DNAAF8 CLIP4 PRRG4 MEIS2 TUBGCP2 BICRAL SIN3B VPS26C GTF2A1 PLS3 ITSN1 FIP1L1 MAP1A TMPRSS11E MYO5A PHC3 TRIM41 PUM2 ROCK1 CWF19L2 ZBTB44 DDHD1 SUPT3H RND2 RAB37 LAMC2 NKTR GTSE1 SAFB ACVR2A CST1 SOCS2 CNDP2 UBR1 AREG USP25 NR4A3 C1QTNF8 RRP36 SAP30L FES CLPS ADSL TRUB1 LAMP5 PTGR3 MAPK8IP3 LGMN FBP1 ECM1 CHAC2 FHIT STAG1 CSF2 NAAA CARMIL3 LGALS8 ADORA2B SH3BGRL HMGB1 BCAS3 TCOF1 TBC1D31 DNER CAVIN3 RHOF MRPL39 GGCT RPP25L HLA-DRB1 PAK1IP1 MMD CFL2 PSG7 PCDH7 CRIPT UMAD1 ZNF155 TIMM10 TTYH3 COL6A1 HAND1 TRMT2B FDXR SERINC2 TBCB PEX39 SNX9 ZCWPW1 TRMU GPRIN2 ANKHD1 PIAS1 EPM2AIP1 ITGB1BP1 RETSAT RAB29 ITGB2 ADGRG6 ATG5 DTNBP1 SYT1 PAGE2 HDAC9 CCAR1 PTBP3 DNAJA2 ZNF700 WWP1 CENPE MAGED2 TNFRSF11B TAF9B TRIM34 ATXN2 SCML2 MALT1 EMP1 SMIM7 ZNF583 PEMT MCOLN1 EPN1 MPC1 COXFA4L3 MGLL PRPS1 CRISP1 PKIA YWHAE KDSR LNX2 TNRC6B SPPL2A ANLN GCFC2 MREG DRC12 MYEF2 ATP6V1B2 DOLPP1 CHKB SAA2 MRPL2 TRAPPC13 CARD8 PEX1 ABCA1 UNCX SPINK4 TCEANC H2BC11 AP5Z1 STRN ACSS3 TMX4 CCDC186 LPL DLG5 TMEM14A OXCT1 PHLDB3 BMPR1A KCTD13 DKC1 PAFAH1B1 LOC102723475 CTDP1 KPNA2 METTL17 GKAP1 RFPL4A SP3 CCT6A ACAD8 CRB3 CPT1C KAT2B CCNG1 RBM24 KIF23 CPED1 CKAP2 INTS15 ELP4 CEP192 C21orf58 TBC1D20 NUP188 PSG3 IGFBPL1 CRTC1 STEAP1 FBN1 SCYL2 KRTAP21-1 ZKSCAN5 DNAJB2 GABRE UQCR10 CEMIP2 PRKCSH PRKAR2A SSR3 ICAM5 PPP1R15A AP1B1 UFC1 NANP ATRAID TMEM106A TMEM139 WDR89 CCSER2 CDC40 EVI2B CAMKK2 FAIM OFD1 ZNF287 KIF1C E2F4 C17orf75 NPTN POLE4 NDEL1 KCTD6 DHRS13 HEATR3 NAGLU RADX ZFAND4 CREBZF IFI44 ACIN1 INO80E RNF113A MRPL19 CD24 FAM163B THTPA EXOC5 NEXN RPS6KA3 NUP160 TUBA4B KIFC2 MOGS CCDC86 CEP19 MGAT1 RNGTT TRIP12 STMN1 GTF2I RALGAPB PAM PMEPA1 MOCS1 PAIP2B GNL3L COMMD1 MED18 ZSWIM3 FANCM NRBF2 ADAM17 ANO7 NRIP1 IDH3A STAG3 L2HGDH PNKD SUCLG1 PLEKHN1 ARHGAP21 HSPA1A GOLGA7 IFNA8 UBXN2A GNPDA2 CFP PHOSPHO2 PCGF1 PGM5 PPL ACOT2 FBXO6 KLHL5 PDP1 MRPS23 MPLKIP CLCC1 MECOM TEAD1 LRPPRC CCL24 NCBP3 CHCHD7 TAF8 WDR46 COL8A1 ASH1L KMT2A KRTAP10-5 ARFGEF3 PEX10 HLA-DRB5 ZSCAN5C FRMD3 GALNT3 PGLYRP2 CCL1 CERCAM CPEB4 GPC4 TFPI2 ST3GAL6 FBXO32 SLAIN1 LTBP1 KLHL40 SLC26A2 ELMO2 UACA VIPR1 MAOA MTERF2 FDX1 MGA PMP22 PGM3 TBC1D22B GAS6 MTO1 SLC36A4 CCDC102A CCDC190 SNRNP35 SRPX2 NIBAN1 TMEM50A IL7R ROCK2 GTF3A FCF1 ENO3 FITM2 EFHD2 FANCE BUB3 MYH10 STIL ERCC6L BNIP1 PCNX4 MRM1 PPP1R14C OGFR ZNF114 ACKR3 ZNF419 TTK KLK9 ITGA5 WRAP53 TGM2 COL15A1 ZFP69B BRAP MMAA TMEM168 PCGF5 RMND5A FAM133A GLTPD2 AP5B1 ELAVL1 TRIB2 ZDHHC17 AUH STK40 METTL21C SKAP2 CRACD HBS1L PCSK7 EIF3H MRPL14 RBM47 DNAAF2 ECE1 UBE2G2 WNK1 RAB1A LETM2 CENPA GGT5 PLBD1 LAGE3 KCTD20 BAG2 MAP1LC3A MDGA1 AMER2 KRT71 RNF6 FBXO5 FAXDC2 ETV1 SLC30A6 SLC35F3 ANKRD27 TAFAZZIN ADTRP KRTAP12-4 KCTD14 ACBD5 MRM3 DHCR24 ZNF292 SPATA2L HDAC3 EDIL3 KISS1 CDA ERAP2 COQ3 TMEM200B SLF2 EIF1B LRP5 LEPR SH2D5 NFATC3 VPS4B MPHOSPH9 ETS1 HACD3 LMF2 LMBRD1 TMEM230 ZBTB35 DNAJC6 ZNF347 C2CD5 SPINT2 GOT1 PEG10 FEN1 SMIM20 CEP295 FOLR1 NGF TNFRSF4 CSF3R SLC22A4 PTAR1 PKHD1 ERGIC2 GTPBP4 MED4 ST6GAL1 SPDYA CDV3 SELENOH MYLK TINF2 PLP2 MYBL2 LHFPL5 MXRA8 RCSD1 ZC3H8 ADGRL2 ZNF442 SMC3 IGHMBP2 KLC2 LITAF GSTO2 LMNTD1 GCHFR MTM1 CLGN PBDC1 IGFBP4 ABHD14A-ACY1 C2CD3 CPT2 SPSB3 MT1A RPS15A ITPA PAIP1 CEP120 RAB12 RSBN1L PLEKHO2 TTPAL LRIF1 UPRT UTP14C PACSIN2 TFF1 EEA1 CFB CDKN1A RIOK2 CCDC106 ANXA5 TRAF5 DUT DRG1 CCND3 DGUOK PLEKHA8 HAT1 H4C7 CCDC117 GTF2F2 LIPH CBR1 PRP4K CDC27 BEND6 SHISA2 PEA15 ST7 SNX3 UBA6 SLC16A2 TENT4B PAPOLA NAGK FGL2 RAB28 ANKRD13C NAV3 FDPS ING3 AKR1E2 SLFN5 TSPAN31 ERCC5 ST3GAL1 DCTN5 CDC25C TP53 SAMHD1 PHKA2 GATA3 FRMD6 TEX261 URGCP PLXNA2 CCNF ANKRD10 OSBPL2 DRICH1 QTRT1 CNFN SPNS2 MVK DCXR H3-3B SLC40A1 CAP2 CREM TRABD YIPF4 HAS2 PELI1 IFT80 ZNF32 ASS1 BBS9 MEF2A DCBLD1 CENPI MFAP4 ZUP1 SELENON HNRNPH2 PHF14 PTPRE KIFAP3 RRAS CDX1 MAN1A2 NARS2 HMOX1 EFTUD2 MCM8 CHM ST6GALNAC2 OCIAD2 NAPG CWC22 APCS ACTR6 CRBN ERCC6 MRPL33 SPATA25 NXPE3 FIG4 IRX1 GPR160 IFFO1 RBM27 MINDY1 IL10RB LTN1 TMEM254 TSPAN13 USP34 PKDCC LGALS12 CD83 NOL8 CPS1 ID1 BLID F2 FILIP1L PIGK CCRL2 CHMP1B LAS1L GNG11 DENND2D HOXD4 MAPK14 CPSF3 LUC7L CABLES2 S100P SMARCA1 PPP1CC SPAG7 ZNF514 APPL2 CHID1 RAB7A CCL25 ADAMTS1 PTPN2 ATP1B3 FBXO36 B4GALT2 SF3B6 WDR19 VCF1 TRA2A PNRC1 EPHA4 PDP2 ELL3 KATNAL1 NOL7 ARHGAP22 CHRNA5 TBCC SAAL1 CSTB STARD13 FAM24B FIZ1 ABRACL EID2 UGCG BCL7B STK32C DDIT3 UBC GMPPB ABCG2 GPATCH11 SEH1L FPR1 CSE1L SAT1 FLYWCH1 CYP39A1 RTL8B LRRCC1 KBTBD2 RNF167 NEDD4 PFKL SLURP1 ISG20 ATG7 PAWR LYRM2 L3HYPDH GPS2 PDIA6 BRF1 KDM1B ARMH4 ARPC3 TFIP11 AZIN1 AGR2 MTNAP1 GOLGA8A PPP1R3G ACYP2 BYSL SBF2 PRR29 MAPDA CIB4 PCNX1 LYL1 SCPEP1 HS6ST1 PHYKPL MPST DSTYK MROH7 IL24 CEP162 CFAP300 SEPTIN6 OSR2 KLHDC3 ELAPOR1 FUCA1 DIAPH3 OSBPL8 OTUB1 GALNT10 FST PIERCE1 PRIM2 GJA1 KRT81 NADK IMPACT SMG5 STK38 PNISR PLLP UBQLN3 TMEM135 NXT2 ARG2 ZNF318 ZGRF1 ATXN1 MTA3 HERC4 PPP1R3D ANKRD28 IKBKG RDH14 SP110 ZMYND11 HACD1 AKR1B10 GYPB SLC23A2 POC1B ZBTB24 PLAC8 ADD3 MYCL TXNIP KLF10 OGFRL1 PLAAT4 FANCD2 HYCC1 HOMER3 DCLRE1C UCK2 HEBP1 BOD1 RASAL2 HKDC1 IRX5 B3GNT2 P4HA3 RAE1 QKI TGFBR1 LPIN1 ACAA2 UBE3C GFPT2 PINK1 RPL22L1 CYBC1 PTGR1 DCTN1 GSTM3 SETD2 NFRKB NDUFAF5 DOCK4 SLC37A3 ANO10 DDX1 PAQR5 TAF1B UBR2 WDR83 RBM41 PHPT1 GLYR1 CRTAM SLC7A6 QPCT PTGER4 DCP2 RFX5 AMD1 PDE4DIP PTPRA RAB32 PBK FBXO48 TINAGL1 H2AC6 ASNS NLK PRKAR2B PDE2A QSER1 SCARA3 GPR152 LANCL2 IL31RA LIX1L CDC6 MAL2 ELOVL5 SNX27 COX7B2 ZNF675 SPIRE1 NECTIN3 CYP2B6 SLC16A7 CUL3 RNF5 ZEB1 XK MACIR DCAF12L2 LAPTM4A RUSC2 RASAL3 PAOX PSG8 HAPSTR2 DCUN1D5 C19orf73 NKIRAS1 SECISBP2 CDC16 TMEM41B CDC42BPA LCP1 EGLN2 MPHOSPH8 ERO1A CGNL1 RFTN1 FBXO11 ITGAE RBM12B FEZF1 PARP1 WAPL EIF5A2 EDN1 TMC8 HCLS1 ZNF451 PSME4 CD52 SYNGR1 HIF1AN PPM1D DDIT4 GTF3C2 FAF1 SLC25A12 PRKCE IDH3B CNOT1 BOLA1 TANGO2 FADS3 RIGI TMEM273 TOMM6 AGO2 KRT80 CCDC9 FTMT DEXI GALNS DST PIK3CD OR51I2 GANC HEBP2 ZNF439 EIF5A HEATR1 STK3 SUPV3L1 IQSEC1 ANKS1B EDNRB KPNA6 CASP8 OR5L2 DOCK8 CXXC4 MAP3K20 MAP2K4 UBL3 WDR33 PPIF PREP PROS1 CABYR ZSCAN9 ATP6V1C2 G2E3 SLCO1B3 ELL DICER1 HNRNPF TIGD4 PPME1 CD27 YIPF3 TMEM128 GULP1 HOXA13 ZNF207 KNL1 NONO BCO1 POLR3F RFWD3 SOS2 RNF144B CYB5R2 BRWD3 LRP10 TTC32 SMARCA2 NPTX1 KMO SCIN SUCLG2 HELZ NFKBIE SARDH SSBP2 CEP85L SELENOM IRAK3 RGS2 DIPK1A PTGIR GCLC SGF29 WIPI2 STEEP1 MRPS10 ACOT7 AKR1C3 ASF1A RYK ZNF623 MEA1 EGLN3 TDP1 ZFR TBC1D9 NFYB VN1R1 CLK2 JOSD1 WDR91 TACC1 BCL2 AKR1C2 GCC1 ETHE1 CCDC148 ADGRF1 RASD1 ELOA PLEKHF1 TMPRSS4 RASGRP3 C4BPB POLR2B SUN3 TTLL7 DLD ARHGEF35 CYLD OR13A1 PSTPIP2 TLR2 AKAP11 NKD2 APOOL NDRG3 TMEM65 LGI3 NHLRC2 FBXO2 SPIN4 AJM1 USP8 FZD6 CXCR4 STX8 F2RL2 NAT1 MMS22L CCDC34 ZNF275 MMP7 CENPX FAM167B ZNF92 MAP7D3 BMAL1 KRT86 EPB41L5 ORMDL3 TFAP2C ANK1 INHBA SKA2 ADGRF5 RTN4RL2 KITLG ORM2 NANOS2 MED30 AOX1 COX7A2 CTNS MSRB1 AP1M2 NIPSNAP2 NFIB SQOR PRKCI RIMS2 AQP1 SPRTN POP4 TARBP2 DTNB CRIM1 CNST SMC6 EHD1 CYB561 ABHD4 SLC9A6 TFE3 CHTOP ALKBH8 PFDN6 RILP ZNF219 MCUR1 HADHB WFIKKN2 SPRING1 REEP3 GEMIN8 SIGIRR RUFY3 KCNS3 HAGHL DKKL1 RNF11 TCF12 RPP40 COQ6 SLC1A4 EOGT TRIP11 PHAF1 ANGPTL4 TCEAL3 UBTF PRKAA1 ADI1 ZNF600 PRKCD TRAM2 TYMS HNRNPA2B1 SEL1L3 GSTCD TMPRSS13 XRCC6 LACTB IFNAR2 SLFN13 ACTC1 ZDHHC14 ACO1 METRNL RAB25 RAD50 ATF3 SLC27A1 KCNK1 THBS1 MX1 KCTD10 FKBP11 PRRT2 VGLL2 RLIG1 MSH2 TOP2A TCP11L1 CHMP2B CUL4B ANKRA2 DAP CREBRF KATNA1 MBD2 EIF3D PNO1 PPP4R3B TRPT1 ASPSCR1 TMEM59 FGF5 UBB CYB5A CSGALNACT1 ZNF184 TBXAS1 TMEM138 ADNP2 SEMA3F PRADC1 PDLIM1 PRSS23 CXCL2 AMACR PES1 KIF2C TEX10 PTN RABEP1 ITPK1 VEPH1 FSTL3 TWSG1 CFTR UBXN11 MARCHF3 IL1A ZNF267 DBNL TMEM214 SWT1 EFNA1 LAMP2 NTF3 GMFB NT5C3A CCNT2 JSRP1 UQCRC2 BAZ1B LRRC1 EGR3 SKP2 GTF2A1L CELF1 TTC23 CRLF2 PET100 SLC35G1 CCDC126 ATE1 NPRL3 PAQR8 EIF4E1B ZNF224 PNPT1 SIX4 PURB C15orf61 GLUD1 SMYD4 MAN2B1 VEGFA ATG14 LBR AP3M1 HES7 CILK1 TUBA3E ELP6 SKIL SMIM3 LOC102724594 CGRRF1 PON3 RNF144A LRRC75A SLC2A1 USP33 ZNF638 CEACAM3 TMCO4 RHPN2 CD163L1 NRN1L RHOBTB1 NDC1 RPS10 TEKTL1 SLC35F2 AP4B1 MAP2K3 FAM9A EID1 GPRC5C GATC KCNC2 SLC17A7 KCNQ1 SPRY1 FOXO3 PIK3CA GCSH LHB GAD1 AMOTL1 SNX4 BPTF SPDL1 GTF2H1 PRMT7 PDE9A MOB1A ALX3 ENTPD3 HSPA14 TXNDC11 RRP7A NHERF1 SYNJ2BP HERPUD1 FAM110A PON2 TYW2 SP5 MTHFD1 SOCS4 PURA PRLHR ABCA5 KRR1 CXCL8 SOCS5 CNPY3 OLA1 RNASEK CEP57L1 NDUFC2 FKBP5 SEPTIN9 BAG3 TPK1 BABAM1 HMGB3 H4C2 MCM2 KLHL35 ZNF280C MAPK8 GTPBP10 XPO5 KCTD1 DLG1 DNAL4 SERPINI1 PPFIBP1 PFN2 NFU1 ABLIM3 C3orf22 DMRTC2 LIMS1 ARHGEF10 PKIB ZDHHC5 ANKRD49 ATP6AP1 WDR44 BLTP1 BLOC1S2 PIAS3 PCYOX1 CSRP2
